Gene lists read by software from the paper's tables and supplementary files (Rummagene). Names were converted to human gene symbols, whatever the organism studied; row order is not kept.

Genes (13): HACE1 HECTD2 HERC3 HERC5 HUWE1 ITCH NEDD4 NEDD4L SMURF1 SMURF2 UBR5 WWP1 WWP2
Column: biomedicines-11-00478.nxml--Subfamily
Caption: Accumulating evidence has highlighted a role for NEDD4L as a tumor suppressor in CRC (**Table 1**)  HECT E3 ligases in human colorectal cancerNEDD4NEDD4LITCHWWP1WWP2SMURF1SMURF2HERCHERC3HERC5‘Other’ HECTHUWE1HACE1UBR5HECTD2

Paper: PMC9953483
